Gene lists read by software from the paper's tables and supplementary files (Rummagene). Names were converted to human gene symbols, whatever the organism studied; row order is not kept.

Genes (21): A1BG AFM AGT APOA4 B2M CFB CTSG FGA FGB FGG H4C1 HBB HPX HRG LRG1 LUM PZP SERPINA5 SERPINC1 STMN1 TSNAX
Column: fmed-09-905464.nxml--Gene
Caption: and urine samples, respectively. A total of 25 DEPs overlapped between the two groups (**Table 3**)  Information of 25 DEPsFGAIGKCB2MHBBHPXIGHA2SERPINA5HRGPZPA1BGAFMAPOA4IGHA1IGHG4LRG1SERPINC1TSNAXCFBCTSGH4C1FGGFGBSTMN1LUMAGT

Paper: PMC9133438
